Source: Rummagene, which extracts columns of genes from supplementary tables. Genes are given as human symbols even where the study used another organism, and not in the table's order.

Genes (85): ARID5A, ARID5B, BMAL1, CEBPA, CLOCK, CREB5, CUX2, DBP, E2F5, EGR1, ELF3, ETV1, FOXA1, GATA6, GZF1, HNF1B, IRF2, KLF16, KLF3, MAFB, MEIS1, MEIS2, MITF, MLX, MNT, MTF1, MTF2, MXI1, MYCL, NFE2L1, NFE2L2, NFIL3, NFXL1, NFYB, NPAS2, NR1H2, NR1I2, NR3C1, PCGF2, PEG3, PKNOX1, POGK, PPARD, PRDM15, PREB, PURA, RARB, RBCK1, RFX5, RORC, RREB1, SAFB2, SALL1, SMYD3, SOX4, SREBF1, STAT2, STAT5A, TEF, TFAP4, TFCP2, TFEB, TGIF1, THAP11, THAP2, THRA, THRB, XPA, ZBED3, ZBTB12, ZBTB16, ZBTB2, ZBTB21, ZBTB39, ZBTB7B, ZFHX2, ZFHX4, ZNF248, ZNF318, ZNF341, ZNF444, ZNF569, ZNF574, ZSCAN2, ZZZ3
Column: 41467_2024_51698_MOESM1_ESM.pdf-6-ZSCAN2

Genes (489): ABCA5, ABI2, ACBD5, ACOT4, ACOT7, ADAM8, ADK, AHDC1, AJM1, ALDH3B1, ALS2CL, AMD1, AMZ1, ANKRD12, ANKS6, ANO7, ANO8, AP1S2, AP1S3, AP4S1, APAF1, APBB3, APOL3, AQP3, ATL2, ATP5F1C, ATP6V1E1, ATP6V1H, ATP7B, ATP8B2, AUH, AVPR1A, B3GNT2, BAIAP2L1, BAMBI, BAZ1A, BBOF1, BCL2L11, BCL7A, BECN1, BHLHE41, BIN3, BNIPL, BORA, BRF2, BRMS1L, BUD13, BZW2, C13orf46, C19orf12, C1orf74, C3orf62, C5orf63, C6orf62, CACHD1, CAD, CAMK2G, CAMSAP1, CAPN3, CARD8, CCDC137, CCDC14, CCDC163, CCNB1, CCND3, CD7, CDC42SE1, CDC50A, CDCA4, CEBPA, CEBPG, CEBPZ, CEP126, CEP131, CEP250, CERT1, CFAP58, CHAC2, CHADL, CHURC1, CIT, CLDN19, CLHC1, CNKSR3, CNN3, CNTN3, COL1A1, COQ8A, CPEB3, CREB3L3, CREB5, CRIP3, CRIPT, CROCC, CSDC2, CSRNP1, CTDSPL, CUL1, CUL5, CUL7, CXXC4, CYP2J2, DCAF15, DENND2B, DENND4B, DKK4, DNAAF11, DNAJB12, DNAJC10, DNAJC16, DOK3, DTX3L, DUSP9, DYNLT5, E2F5, EAPP, ECPAS, EDAR, EHD4, EIF4EBP2, EME2, EML5, ENKUR, ENPP3, EPAS1, EXO5, EXPH5, F2R, F2RL1, FADD, FAM13C, FAM161A, FAM241A, FAM47E, FANCC, FASTKD5, FBXW8, FCHSD2, FDXACB1, FERMT3, FGF21, FGFR2, FICD, FLOT2, FLVCR1, FOXN4, FREY1, FRMD4A, FZD4, GABPB1, GABPB2, GADD45A, GALNT10, GANC, GARS1, GBP5, GDPD1, GEMIN4, GEMIN5, GID8, GM2A, GNA14, GOPC, GPBP1L1, GPER1, GPR39, GRB10, GRK4, GTPBP4, GUCY1A2, GYG1, HDAC5, HEATR3, HEMK1, HEMK2, HHIPL2, HIVEP1, HLA-DMA, HLCS, HMCES, HMGXB4, HNRNPA3, HNRNPF, HSD17B12, HSF2, IBTK, ICAM1, IFRD2, IKBIP, IL12A, IL15RA, INHBC, INPP4A, INTS2, IQCE, IRF1, ITGB2, ITGB4, JAGN1, JUNB, KBTBD4, KCNT2, KDF1, KIAA1614, KIF18B, KIF20A, KLF10, KLF3, KRABD3, KYNU, LAMA3, LAMTOR3, LBHD1, LCN12, LIX1L, LMNB2, LMO4, LPCAT4, LRRC37A3, LRRC37B, LRSAM1, LSM11, LTAP1, LUZP1, LYPD6, LZTFL1, LZTS3, MAL2, MAP3K20, MAPK7, MAPRE2, MAST2, MATCAP1, MBOAT7, MBP, MED13, MED4, MEIS1, METTL1, METTL9, MICALL2, MID1, MIEF2, MKRN2OS, MNAT1, MRGPRF, MSANTD2, MSI2, MSL1, MSTO1, MTCL1, MTSS2, MTTP, MYBBP1A, MYH7B, MYO3B, MYOM1, NAA15, NAGK, NDUFAF4, NEK8, NETO2, NEURL4, NFXL1, NINL, NKAPD1, NMNAT1, NOB1, NOLC1, NRDE2, NSMCE2, NUP88, NWD2, NXT1, OAZ2, OLFML1, OSGIN2, PABPC1L, PAK1, PANX2, PAPPA2, PARP10, PARP14, PCGF2, PCK1, PCSK7, PDCD7, PDE7B, PDE8A, PDHX, PDP2, PFDN2, PGM2, PGP, PHF12, PHF6, PI15, PID1, PIGW, PIK3AP1, PITPNA, PKD2, PKM, PLA1A, PLEKHG1, PLEKHM3, PMEPA1, POFUT2, POGK, POLR1G, PPIL4, PPP1CA, PPP1R15A, PPP1R8, PPP2R3A, PPP4R2, PPP6C, PRKAR1B, PRMT1, PRPF3, PRPSAP1, PRR11, PSMD11, PTGDR2, PTP4A3, PTPRJ, PTS, PTTG1, PUS7L, QPCTL, QRICH1, QSOX1, QTGAL, RAF1, RANBP10, RANBP3L, RANGAP1, RASEF, RASSF8, RBCK1, RBMXL1, RBPMS2, RCAN1, RETREG2, RGL3, RNF145, RNF168, RNF2, RNF215, RNF24, RPS27L, RPS6KC1, RRS1, RUSC2, SAMD13, SAMHD1, SAP30L, SCML2, SDC4, SECTM1, SELENOI, SEPHS2, SERF1B, SERINC5, SERPINF2, SHTN1, SLC12A8, SLC17A9, SLC22A15, SLC25A22, SLC25A29, SLC2A14, SLC35D4, SLC38A1, SLC41A1, SLC6A4, SLC9A1, SLC9B2, SLCO2B1, SMARCAL1, SMIM3, SMLR1, SMOX, SMYD3, SNAP47, SORBS3, SOWAHB, SOX6, SP3, SPAG5, SPAST, SPC25, SPHK2, SPPL2A, SPTLC1, SQSTM1, SRBD1, STAMBPL1, STON2, STOX2, SUPV3L1, SYF2, SYNE1, SYTL2, TACO1, TAP1, TARBP2, TARS3, TBC1D10B, TBC1D4, TBCC, TBCCD1, TEP1, TFB2M, TGFA, TIGAR, TIMM13, TIPARP, TIPE1, TLCD2, TMEM128, TMEM185A, TMEM229B, TMEM37, TMEM79, TNFRSF11B, TOMM34, TOMM40, TOR3A, TP53BP1, TPX2, TRA2A, TRAF1, TRAF3, TRAM2, TRIM10, TRIM22, TRIM23, TRIM27, TRIM35, TRMT44, TSEN15, TTC19, TTLL11, TWNK, UBA6, UBC, UBE2J1, UBE2Q1, UPP1, USP1, USP30, USP45, UTP15, UTP25, UTP6, VAMP1, VAMP8, VIPR1, VPS11, WARS1, WASHC5, WBP1, WIPI1, WNT5B, XPA, YEATS2, YIPF4, YIPF5, ZC3H13, ZFAND4, ZFP91, ZMYND10, ZMYND8, ZNF146, ZNF155, ZNF341, ZNF362, ZNF396, ZNF524, ZNF548, ZNF618, ZNF622, ZNF740, ZNF766, ZNF774, ZNF841, ZSCAN31, ZZZ3
Column: 41467_2024_51698_MOESM7_ESM.xlsx-dryR_result-Unnamed_1

Genes (260): ACOT9, ADCK2, ADIPOR1, ADM5, ADSS1, AGO4, ALAD, ALG9, ANKRD27, APOOL, ARHGEF5, ASXL3, ATP1B2, ATP6V0A2, ATPSCKMT, BBOX1, BRD2, C19orf38, CA2, CAMK2D, CAMKMT, CCDC167, CCDC186, CCDC187, CCDC71, CCDC9B, CDC7, CEACAM20, CEP85, CERS2, CHN2, CHST14, CMBL, CMYA5, CNOT8, CNTFR, CPAP, CRYM, CSNK1G1, CTNNBL1, CTU2, CX3CR1, CXXC5, CYGB, CYRIA, DCLRE1C, DDX23, DEDD2, DENND2C, DHX8, DIRAS2, DLEC1, DMRTA1, DOK6, DOLPP1, DRD4, EGFL8, ELMO1, ENPP7, ERLEC1, FAM168A, FAM76B, FAM89A, FANCF, FBXL19, FBXO25, FBXO36, FBXW9, FHL1, FIGNL1, FOXN2, GAL3ST2, GALNS, GARNL3, GCK, GINS2, GLUD2, GNPDA1, GNRH2, GOLGA6A, GOLGA6B, GON7, GPAM, GPAT4, GPR62, GPX3, GTPBP2, H2BC9, HACD3, HDGF, HEATR5B, HELLS, HELZ, HIBCH, HLX, HSDL1, HSH2D, HSPA6, ID3, IFT20, IRF5, KBTBD7, KCNK1, KNTC1, KPNA7, KRT85, LDAH, LEFTY1, LIG1, LMLN, LRP2BP, LRRC41, LRRC73, MAGEH1, MAN1C1, MANBA, MBLAC2, MCM5, MCM6, MED9, MEGF6, MLIP, MMS22L, MOGAT2, MPL, MRFAP1, MTNAP1, MTR, MYL7, NAA20, NARS2, NAT8, NCAN, NHEJ1, NLGN3, NLRP6, NPIPA7, NR1H4, NR2F1, NRARP, NUP107, NUPR1, OPLAH, ORC3, OSGEPL1, P4HA1, PCTP, PDGFB, PFKFB1, PHIP, PHLDA1, PIGH, PKHD1, PLAUR, POLR1E, PPM1E, PPP1R9A, PPP1R9B, PRSS23, PSEN2, PSPN, PTGES2, PTGR1, PTK7, PTPRD, RAB3D, RAD51, RAPGEF6, RAPGEFL1, RBM3, RBPJ, RBSN, RCC1L, RDH12, RIBC1, RMP64, RNPEP, ROM1, RPGR, RPP14, SCART1, SCGN, SEBOX, SERGEF, SESN2, SFXN2, SH2B2, SLC17A4, SLC39A7, SLC6A11, SLC7A5, SLF1, SNX13, SOX7, SPIRE1, SPIRE2, SPTSSA, STMN3, STPG1, STRIP2, STXBP5, STXBP6, SUCLA2, SUSD2, TAGLN, TCAP, TCIM, TCIRG1, TEAD1, TELO2, TFIP11, TGM1, THAP1, TINF2, TMCC1, TMEM126A, TMEM169, TMEM63B, TMEM72, TNNT2, TONSL, TOX3, TPM1, TPPP, TREH, TRIM11, TRMT1, TRNP1, TRPV2, TTC7A, TXLNG, TYW3, UBAP1, USP50, VARS2, VCP, VMP1, WDCP, WDR90, WNT3, WSCD1, XBP1, XXYLT1, XYLB, ZBTB25, ZDHHC7, ZFAT, ZGRF1, ZNF160, ZNF300, ZNF334, ZNF385A, ZNF517, ZNF554, ZNF587B, ZNF707, ZNF74, ZNF761, ZNF772, ZWILCH
Column: 41467_2024_51698_MOESM7_ESM.xlsx-dryR_result-Unnamed_2

Genes (23): AGBL2, ARHGAP26, ATP6V1G1, BMAL1, CCN2, CFAP20, CORO2A, GDPD5, GLT8D1, HAO2, JAZF1, NFATC2, NFIL3, PALM3, PNPLA2, RASSF5, SACK1F, SLC25A42, SLC40A1, TBC1D2, TDRD15, TOMM20, UBXN10
Column: 41467_2024_51698_MOESM7_ESM.xlsx-dryR_result-Unnamed_4

Genes (13): BMAL1, CLOCK, CRY1, CRY2, DBP, HLF, NFIL3, NPAS2, NR1D1, NR1D2, PER1, PER2, TEF
Column: 41467_2024_51698_MOESM11_ESM.xlsx-Fig_1b_-_CTRL_CC_genes_mean-Gene; 41467_2024_51698_MOESM11_ESM.xlsx-Suppl_Fig_2a_-_CC_Genes-Gene; 41467_2024_51698_MOESM11_ESM.xlsx-Suppl_Fig_2b_-_CC_Genes-Gene; 41467_2024_51698_MOESM11_ESM.xlsx-Suppl_Fig_3a_-_Mean_gene_expr-Gene; 41467_2024_51698_MOESM11_ESM.xlsx-Suppl_Fig_3b_-_CC_Genes-Gene; and 2 more

Genes (56): BACH2, BMAL1, CEBPA, CEBPG, CLOCK, DBP, E2F5, EGR1, ELK4, ETV1, FOXA1, FOXO1, GATA6, HBP1, HES1, HLF, HNF1B, IRF1, IRF2, JUNB, KLF11, KLF3, MEIS1, MITF, MNT, MXI1, NCOR2, NFATC2, NFE2L2, NFIL3, NFYB, NPAT, NR1I2, NR3C1, POU2F1, PPARD, PREB, RARB, RBCK1, RELB, RFX5, SIN3A, SMAD3, SMARCA4, SOX4, SP2, SREBF1, STAT2, STAT5A, TEF, TFCP2, THRA, THRB, ZBTB16, ZBTB7B, ZZZ3
Column: 41467_2024_51698_MOESM11_ESM.xlsx-Fig_1e_-_CTRL_rhythmic_TFs-Gene

Genes (552): ALX1, ALX3, ALX4, AR, ARGFX, ARID3B, ARID5A, ARNT2, ARX, ASCL1, ASCL2, ATF2, ATF3, ATF4, ATF6, ATF7, ATOH1, ATOH7, BACH1, BACH2, BARHL2, BARX2, BATF, BATF3, BCL6, BCL6B, BHLHE22, BHLHE23, BHLHE40, BHLHE41, BMAL1, CDX1, CDX2, CDX4, CEBPA, CEBPB, CEBPD, CEBPE, CEBPG, CENPB, CLOCK, CREB1, CREB3, CREB3L1, CREB3L2, CREB3L4, CREB5, CREM, CRX, CTCF, CTCFL, CUX1, CUX2, DBP, DLX1, DMBX1, DMRT1, DMRT3, DMRTA2, DMRTC2, DPRX, DUX4, DUXA, E2F1, E2F2, E2F3, E2F4, E2F6, E2F7, E2F8, EBF1, EBF2, EBF3, EGR1, EGR2, EGR3, EGR4, EHF, ELF1, ELF2, ELF3, ELF4, ELF5, ELK1, ELK3, ELK4, EMX2, EN2, EOMES, ERF, ERG, ESR1, ESR2, ESRRA, ESRRB, ESRRG, ESX1, ETS1, ETS2, ETV1, ETV2, ETV3, ETV4, ETV5, ETV6, EVX1, EVX2, FERD3L, FEV, FIGLA, FLI1, FOS, FOSL1, FOSL2, FOXA1, FOXA2, FOXA3, FOXB1, FOXC1, FOXC2, FOXD2, FOXD3, FOXE1, FOXF1, FOXF2, FOXH1, FOXJ3, FOXK1, FOXK2, FOXL2, FOXO1, FOXP1, FOXP2, FOXQ1, GABPA, GATA1, GATA2, GATA4, GATA5, GATA6, GBX1, GBX2, GCM1, GCM2, GFI1, GFI1B, GLI2, GLI3, GLIS1, GLIS2, GLIS3, GMEB1, GRHL1, GRHL2, GSC, GSC2, GSX1, HAND2, HES1, HES2, HES5, HES6, HES7, HESX1, HEY1, HEY2, HIC1, HIC2, HIF1A, HINFP, HLF, HLTF, HMBOX1, HMX1, HMX2, HMX3, HNF1A, HNF1B, HNF4A, HNF4G, HOXA10, HOXA11, HOXA13, HOXA6, HOXA9, HOXB13, HOXB3, HOXB7, HOXB9, HOXC10, HOXC11, HOXC12, HOXC13, HOXC9, HOXD10, HOXD11, HOXD12, HOXD13, HOXD9, HSF1, HSF2, HSF4, IKZF1, INSM1, IRF1, IRF2, IRF3, IRF4, IRF5, IRF6, IRF7, IRF8, IRF9, ISL1, JDP2, JUN, JUNB, JUND, KLF1, KLF10, KLF11, KLF12, KLF13, KLF14, KLF15, KLF16, KLF17, KLF2, KLF3, KLF4, KLF5, KLF6, KLF9, LBX2, LEF1, LHX2, LHX3, LHX6, LIN54, LMX1B, MAF, MAFA, MAFB, MAFF, MAFG, MAFK, MAX, MAZ, MECOM, MEF2A, MEF2B, MEF2C, MEF2D, MEOX1, MEOX2, MITF, MIXL1, MLX, MLXIPL, MNT, MNX1, MSANTD3, MSC, MSGN1, MTF1, MXI1, MYB, MYBL1, MYBL2, MYC, MYCN, MYF5, MYF6, MYOD1, MYOG, MZF1, NEUROD1, NEUROD2, NEUROG1, NEUROG2, NFAT5, NFATC1, NFATC3, NFATC4, NFE2, NFE2L1, NFE2L2, NFIA, NFIB, NFIC, NFIL3, NFIX, NFKB1, NFKB2, NFYA, NFYB, NFYC, NHLH1, NHLH2, NKX2-2, NKX2-3, NKX2-5, NKX2-8, NKX3-1, NKX3-2, NKX6-3, NOTO, NPAS2, NR1D1, NR1D2, NR1H4, NR1I2, NR1I3, NR2C1, NR2C2, NR2E1, NR2F1, NR2F2, NR2F6, NR3C1, NR3C2, NR4A1, NR5A1, NR5A2, NR6A1, NRF1, NRL, OLIG1, OLIG2, OLIG3, ONECUT1, ONECUT2, ONECUT3, OSR1, OSR2, OTX2, OVOL1, OVOL2, PAX1, PAX3, PAX5, PAX6, PAX7, PAX9, PBX1, PBX2, PBX3, PHOX2A, PHOX2B, PITX3, PKNOX1, PKNOX2, PLAG1, PLAGL1, PLAGL2, POU1F1, POU2F1, POU2F2, POU2F3, POU3F1, POU3F2, POU3F3, POU3F4, POU4F1, POU4F2, POU4F3, POU5F1, POU5F1B, POU6F1, POU6F2, PPARD, PPARG, PRDM1, PRDM15, PRDM4, PROP1, PROX1, PTF1A, RARA, RARB, RARG, RAX, RBPJ, RBPJL, REL, RELA, RELB, REST, RFX1, RFX2, RFX3, RFX4, RFX5, RFX7, RORA, RORB, RORC, RREB1, RUNX1, RUNX2, RUNX3, RXRA, RXRB, RXRG, SCRT1, SCRT2, SIX1, SIX2, SIX3, SMAD3, SMAD5, SNAI1, SNAI2, SNAI3, SOHLH2, SOX1, SOX10, SOX11, SOX12, SOX13, SOX14, SOX15, SOX17, SOX2, SOX21, SOX3, SOX4, SOX6, SOX8, SOX9, SP1, SP2, SP3, SP4, SP8, SP9, SPDEF, SPI1, SPIB, SPIC, SPZ1, SREBF1, SREBF2, SRF, SRY, STAT1, STAT2, STAT3, STAT4, STAT5A, STAT5B, STAT6, TBP, TBR1, TBX18, TBX19, TBX2, TBX20, TBX21, TBX3, TBX6, TBXT, TCF12, TCF21, TCF3, TCF4, TCF7, TCF7L1, TCF7L2, TCFL5, TEAD1, TEAD2, TEAD4, TEF, TFAP2A, TFAP2B, TFAP2C, TFAP2E, TFAP4, TFCP2, TFDP1, TFEB, TFEC, TGIF1, TGIF2, TGIF2LX, TGIF2LY, THAP1, THAP11, THRB, TP53, TP63, TP73, TWIST1, TWIST2, USF1, USF2, VENTX, VEZF1, WT1, XBP1, YY1, YY2, ZBED1, ZBTB12, ZBTB14, ZBTB18, ZBTB26, ZBTB32, ZBTB33, ZBTB6, ZBTB7A, ZBTB7B, ZBTB7C, ZEB1, ZFP42, ZFP57, ZFX, ZIC1, ZIC2, ZIC3, ZIC4, ZIC5, ZKSCAN1, ZKSCAN5, ZNF135, ZNF136, ZNF140, ZNF143, ZNF148, ZNF16, ZNF24, ZNF263, ZNF274, ZNF281, ZNF282, ZNF317, ZNF341, ZNF382, ZNF384, ZNF410, ZNF423, ZNF449, ZNF460, ZNF528, ZNF652, ZNF682, ZNF684, ZNF740, ZNF75D, ZSCAN29, ZSCAN4
Column: 41467_2024_51698_MOESM11_ESM.xlsx-Fig_3h_-_H3K27ac_gain_loss-Transcription_factor

Genes (136): ADNP2, ARHGAP35, ARID5A, ARID5B, BACH1, BACH2, BCL6B, BHLHE41, BMAL1, CEBPA, CEBPG, CLOCK, CREB3L2, CREB3L3, CREB5, CUX2, DBP, E2F5, EGR1, ELF3, ELK4, ERF, ETV1, FOXA1, FOXK1, FOXO1, GATA6, GZF1, HBP1, HES1, HIC2, HIVEP1, HLF, HNF1B, HSF2, IRF1, IRF2, IRF6, JUNB, KDM2A, KLF10, KLF11, KLF16, KLF3, KLF9, MAFB, MEIS1, MEIS2, MITF, MLX, MNT, MSANTD4, MTF1, MTF2, MXI1, MYCL, NFATC2, NFE2L1, NFE2L2, NFIL3, NFXL1, NFYB, NPAS2, NR1D1, NR1D2, NR1H2, NR1I2, NR3C1, PCGF2, PEG3, PKNOX1, POGK, POU2F1, PPARD, PRDM15, PREB, PURA, RARB, RBCK1, RELB, RFX5, RORC, RREB1, SAFB2, SALL1, SMAD3, SMYD3, SOX18, SOX4, SOX6, SP2, SREBF1, STAT2, STAT5A, TEF, TET2, TFAP4, TFCP2, TFDP2, TFEB, TGIF1, THAP11, THAP2, THRA, THRB, TSC22D1, XPA, ZBED3, ZBTB12, ZBTB16, ZBTB2, ZBTB21, ZBTB39, ZBTB44, ZBTB7B, ZFHX2, ZFHX4, ZKSCAN7, ZNF180, ZNF217, ZNF248, ZNF277, ZNF318, ZNF341, ZNF362, ZNF367, ZNF444, ZNF513, ZNF569, ZNF574, ZNF608, ZNF628, ZNF740, ZSCAN22, ZSCAN25, ZZZ3
Column: 41467_2024_51698_MOESM11_ESM.xlsx-Suppl_Fig_6_-_TFs_mean_expr-Gene

Genes (5): CREBBP, EP300, HDAC1, HDAC2, HDAC3
Column: 41467_2024_51698_MOESM11_ESM.xlsx-Suppl_Fig_16a_-_Epi_modifier-Gene

Genes (7): SIRT1, SIRT2, SIRT3, SIRT4, SIRT5, SIRT6, SIRT7
Column: 41467_2024_51698_MOESM11_ESM.xlsx-Suppl_Fig_16b_-_SIRTs-Gene

Paper: PMC11362569
